Source: Rummagene, which extracts columns of genes from supplementary tables. Genes are given as human symbols even where the study used another organism, and not in the table's order.

Genes (6): NPPA GAPDH SERPINE1 CCN2 THBS1 NPPB
Column: pone.0033743.s002.docx-0-Genes
Caption: I as the fluorescent molecule as described [31]. The primers used are listed in **Table S1**  Primers sequences.(DOCX)  Click here for additional data file

Paper: PMC3344819
